Paper: PMC10609492
Source: Rummagene, which extracts columns of genes from supplementary tables. Genes are given as human symbols even where the study used another organism, and not in the table's order.

Column: ijo-63-05-05575.nxml--Protein
Caption: These AR-independent signaling proteins and their associated pathways are described in Fig. 2 and **Table II**  Signaling pathways and clinical values of proteins involved in AR-independent pathwaysGremlin1METShh/DhhCav-1IL-6ZBTB46LIFPSMATUBB3RHAMMCaSRSPAG5MED12/MED15NRP1OPRK1WLSNSD2SRRM4DEKPPFIA4THEM6ACAT1AMPK
Genes (17): ZBTB46, TUBB3, THEM6, OPRK1, SRRM4, WLS, FOLH1, LIF, ACAT1, SPAG5, IL6, PPFIA4, HMMR, DEK, NRP1, NSD2, MET
